Paper: PMC6824249
Gene lists read by software from the paper's tables and supplementary files (Rummagene). Names were converted to human gene symbols, whatever the organism studied; row order is not kept.

Column: supp_mcs.a004580_Supplemental_Tables.docx-0-ABL1
Caption: Supplemental Material
Genes (61): FLT1, HDAC4, RNF43, WT1, NRAS, CRKL, SLITRK6, SOX10, PIK3R2, FBXW7, MAP2K4, ARFRP1, HNF1A, PTCH2, EGR1, GPC3, MSH2, PTPRK, STAT3, CDK8, AKT3, TADA1, ASXL1, ZFHX4, MCL1, CUX1, SETBP1, DUSP2, EPHA5, TSHR, ETS1, IKZF2, FGF6, MGA, TOP2A, SMC1A, CHD1, FRS2, POT1, REL, IRF4, CBLB, LIFR, PAX5, DDX41, RAD51D, KDM5A, RRAS2, KLHL6, NCKAP5, AURKB, GATA3, IDH1, BTK, NFKBIA, ERCC1, SPRY2, CD79B, BCL2A1, BLM, FANCC

Column: supp_mcs.a004580_Supplemental_Tables.docx-0-ABL2
Caption: Supplemental Material
Genes (58): CXCR4, TBX3, SPRY4, SMAD2, ERCC2, ZMYM3, MYCL, HDAC9, CCND1, NCOA2, SMC3, SOX2, CHD2, NFKBIE, CSF1R, NSD1, TGFBR2, LRP1B, HOXB13, BCL2L1, FLT3, CNOT3, EPHA7, AXIN1, DUSP4, KDM5C, TSHZ2, XBP1, ADGRA2, PLAG1, GLI1, PAX7, PTPRT, OR5L1, MDM2, MSH3, STAT4, DGKH, PDK1, CDKN1A, PRKAG2, USP7, MGMT, IRS2, IDH2, ASXL2, PTEN, MAP3K1, FANCE, POU3F2, SETD2, ROBO1, FUBP1, EIF1AX, IKZF3, ARHGAP35, FGF10, CDC42

Column: supp_mcs.a004580_Supplemental_Tables.docx-0-ACVR1
Caption: Supplemental Material
Genes (59): GRIN2A, NIPBL, MSH6, IL2RB, LZTR1, KDM6A, DICER1, CSF3R, CYLD, COL1A1, ELOC, VEGFA, PPM1D, HRAS, CDKN1B, AXIN2, TSHZ3, KMT2B, RARA, FGF14, BCL2L12, ARID1A, HEY1, PTK2B, PRKAR1A, NT5C2, SOX9, MDM4, AMER1, MYCN, EPHB1, DUSP6, FANCF, TRAF3, EMSY, MITF, SF3B1, FLT4, ELF3, ZNF217, NCOA3, SMAD3, PAK1, RAC1, PLCB4, CDC73, SPTA1, CHD4, IGF1R, BRCA1, MAP3K2, TLR4, JAK1, SMO, ERG, CCND2, XPO1, GLI2, PHF6

Column: supp_mcs.a004580_Supplemental_Tables.docx-0-ACVR1B
Caption: Supplemental Material
Genes (61): PPP2R1A, APC, KDR, ATM, GRM3, ZNF703, IGF2, MED12, PHOX2B, YAP1, ERRFI1, MTOR, DCC, RAD21, KMT2D, FYN, ARID1B, CDH1, FOXA1, SH2B3, EZH1, SPEN, MLH1, FGF19, PMS1, SRC, SNCAIP, RPL10, CDKN2A, GNA11, DIS3, RHEB, RASA1, MAP3K5, FANCG, IL7R, PAK3, BRCA2, TCF7L2, PBRM1, CALR, AXL, STK11, TSLP, CTCF, SMAD4, MYD88, CCND3, NCOR1, HGF, VHL, DYNC1I1, CHD5, TRAF7, COL2A1, EPOR, BCL2L2, HSP90AB1, PTPN1, EP300, NKX2-1

Column: supp_mcs.a004580_Supplemental_Tables.docx-0-AJUBA
Caption: Supplemental Material
Genes (63): BAP1, RUNX1T1, BRD4, MYH9, PTPN11, ATR, EZH2, ESPL1, GNA13, RPTOR, SOCS1, FGF23, BCL6, PALB2, CTNNA1, MLH3, KNSTRN, CDKN2B, CDK12, GAB2, CRCT1, NF1, PRKCH, MUTYH, MAP3K7, ERBB2, RHOA, NSD2, EPCAM, FANCL, HIF1A, CARD11, GSK3B, TNFAIP3, INHBA, RASA2, FOXL2, MEF2B, SPOP, POLD1, EBF1, PIK3CA, SRSF2, IGF2R, TTYH1, RAD50, KEAP1, PDCD1LG2, JAK3, APOBEC3G, SHH, SUFU, MAML2, FGFR4, SMARCA2, HSPA2, ARID2, TRIM28, ZRSR2, NOTCH1, PPP6C, CHEK1, CCNE1

Column: supp_mcs.a004580_Supplemental_Tables.docx-0-AKT1
Caption: Supplemental Material
Genes (60): HSPA5, RICTOR, CDKN2C, DDR2, NAV3, H3C2, KRAS, SDHB, MAP2K1, RAD51, TET2, IKBKE, CD274, ATRX, NF2, EPHA2, ESR1, INPP4B, RB1, PIK3CG, MAP3K9, FAT1, RRAGC, SPRED1, SOS1, CHEK2, BARD1, MPL, CREB1, PRKDC, PRKN, KIT, TSC1, H3-3A, ZBTB20, PRDM1, SMARCA4, DNMT3A, FGF3, AR, GATA1, BCOR, CTNNB1, EDNRB, TENT5C, POLE, ARID5B, MEN1, GNAQ, FH, CDK4, ERBB3, CCN6, BRIP1, TNFRSF14, TYK2, SIN3A, PTPRB, SYK, NOTCH3

Column: supp_mcs.a004580_Supplemental_Tables.docx-0-AKT2
Caption: Supplemental Material
Genes (63): WRN, TSC2, SPRY1, RBM10, GNAS, ID3, ZFHX3, PDGFRA, NUP93, HMGA2, PTPRD, MAP2K2, SYNE1, DDX3X, CREBBP, U2AF1, KLF4, PIK3R1, BTG1, IPMK, CD79A, NPM1, H3-3B, SLIT2, FAT3, AURKA, CEBPA, CBL, IKZF1, NFE2L2, PREX2, PTCH1, FLCN, ARAF, FGF4, RAD51C, CUL3, MAPK1, ASH2L, SOS2, POLQ, FANCA, EGFR, BCORL1, NBN, DOT1L, ESR2, SDHD, ERBB4, GATA2, TOP1, SMARCB1, RRAS, STAG2, KAT6A, CDK6, LEF1, BCL2, FOXP1, PAX3, RIT1, MRE11, EPHA3
